Paper: PMC8040407
Source: Rummagene, which extracts columns of genes from supplementary tables. Genes are given as human symbols even where the study used another organism, and not in the table's order.

Column: ijmsv18p2023.nxml--Gene_Name
Caption: Comparing the exosomal peptides between myopia and control patients, **3**  Significantly changed exosomal proteins in myopia patientsHPXAPOHAPOA4HRGTTRAPOA2DKK3CST3
Genes (8): APOA2, APOA4, APOH, CST3, DKK3, HPX, HRG, TTR
